Paper: PMC4955198
Source: Rummagene, which extracts columns of genes from supplementary tables. Genes are given as human symbols even where the study used another organism, and not in the table's order.

Column: 12885_2016_2576_MOESM4_ESM.txt--Gene
Genes (10): AXIN2, CCND1, CDH1, HSP90AB1, MAPK8, NFATC1, ROR2, RPL13A, SDHA, VIM
